Paper: PMC4030604
Source: Rummagene, which extracts columns of genes from supplementary tables. Genes are given as human symbols even where the study used another organism, and not in the table's order.

Column: v1.xml-Table_2-Unnamed_4
Genes (18): C9orf72 DUSP7 FOCAD GSTT1 HACD4 IFNA10 IFNA14 IFNA16 IFNA17 IFNA7 IFNB1 IFNK IFNW1 LATS2 MLLT3 MOB3B NF2 RPL29

Column: v1.xml-Table_2-Unnamed_8
Genes (23): ACOT6 AGBL4 CIMIP5 CNTN5 COP1 CSMD3 CUX1 GPC6 MACROD2 NIPSNAP1 NRXN3 OR2T10 POC1A PPP6R3 PTPN14 PTPRD RERE ROCK2 SLC66A3 STK11 UBR4 UGT2B17 UGT2B28
